Paper: PMC10767253
Source: Rummagene, which extracts columns of genes from supplementary tables. Genes are given as human symbols even where the study used another organism, and not in the table's order.

Column: OncolRes-32-43053.nxml--Genes
Caption: genes could affect a patient's outcome; they are TRPV4, TRPM5, MCOLN1, TRPV2, and TRPV1 (**Table 1**)  Univariate Cox regression analysis of 27 TRPs-related genes with OS of colon cancer patientsLowTRPV4TRPM5MCOLN1TRPV2TRPV1
Genes (5): TRPV2, TRPV4, MCOLN1, TRPV1, TRPM5
